Paper: PMC2720381
Gene lists read by software from the paper's tables and supplementary files (Rummagene). Names were converted to human gene symbols, whatever the organism studied; row order is not kept.

Column: 1476-7120-7-34.nxml--Gene
Caption: identify genotypes patient. The genetic results for the studied polymorphisms are shown in table **1**  Genotypes of the studied candidate genesMTHFRMMP9MMP12ACEPAI-1
Genes (5): ACE, MMP12, MMP9, MTHFR, SERPINE1
